Gene lists read by software from the paper's tables and supplementary files (Rummagene). Names were converted to human gene symbols, whatever the organism studied; row order is not kept.

Genes (862): LSM5, SCGB2B2, RIF1, NPLOC4, CCDC83, ABCA4, NCK2, CEP55, CIMIP2B, GOLT1B, GK2, CFAP184, TMOD3, NSG1, E2F2, WNT9B, TMEM98, USP8, C5orf47, B4GALT5, ZNF787, KIF20B, PDE9A, ARL6IP1, EIF4EBP1, PPP1R1B, IKZF2, CRIP2, GPR160, NCAM1, FAR2, CD1C, RNF7, LY75, ZNF658, CADM2, LRRC10B, TSLIG1, ZNF587, CD70, IGFBP1, POLD1, PRELID3B, CDYL2, CLEC11A, ST6GALNAC1, TIPE1, SPANXB1, DNAJC12, CEP44, SNAP91, ANKRD27, RNF144B, CILP2, PBX1, DUT, POMGNT2, KLHDC9, NEK1, OSBPL11, CCNK, P4HTM, CDC40, CRIPTO, CFAP96, WIPF3, UGT2B11, ZNF235, MMP10, TIPARP, CDX1, GPATCH11, SYT10, SP8, SNX8, STEAP4, VRK2, DNAJC1, BORA, DCAKD, SPATA33, POTEB, LCA5, CDKL1, AGBL1, TMEM171, PDSS1, UBA5, IFT140, TALDO1, GJB2, OR4S1, TOP1, SST, C9orf50, MOCS1, KCNH3, ELOA, PCGF2, SCGB2A2, RPH3AL, ESCO1, USP31, ASZ1, BOLA3, FBXO46, RAB22A, PNPLA8, ZMYND10, BBS7, NCOA3, CIMAP3, ARL1, DNAH9, ARMC9, ZNF146, LENG1, CLDN10, ZNF341, DUX4, FAABTP, C11orf16, ZSWIM3, DBNDD2, ZNF438, NUFIP2, INS, SHTN1, ZNF358, DNAH2, CCDC40, NIF3L1, PIKFYVE, EMX2, FOXJ1, VPS36, OSCP1, PVR, RHEB, YWHAB, ARSJ, STK4, RECQL, PTGS2, HINT2, CDH20, GBA3, SCPEP1, DEFB129, MS4A8, ZNF519, ZBTB24, ZFHX2, XPO4, OIP5, PGM2L1, GJB1, PRSS33, CAPN8, GOLGA7, RPF2, CFAP126, DRC2, RSPH14, ADIPOR2, RASGRF1, UGT2B28, FASTKD3, C1orf198, PSMD12, REN, KRT28, BPIFB3, CTSA, CWH43, MAPRE3, LTO1, CLDND2, GYS1, DOCK3, NRGN, ARMC2, ATP9B, MAP3K19, RNF183, PPM1L, SNCAIP, MCM5, IZUMO2, TFAP2B, RAB36, OR7D4, CCN5, PACRG, HSPA13, ALS2, TFPT, ASTL, KNSTRN, FAM217B, B3GNT7, PIERCE1, ZBTB11, POTEG, FOXA2, EVA1A, MAPK15, HSPA4L, BAHD1, KIF6, SRY, RHOT2, IRF3, CHRNB3, IFNGR1, ITCH, CTCFL, MEAK7, CFAP210, TMEM17, TMEM178A, LRIF1, PLA2G4A, MCM8, HOATZ, NECTIN2, CEP63, NEK10, CCL28, CSE1L, CAMK4, CTXN1, CDC45, FCER1A, ESPNL, GCA, HYDIN, SMARCE1, KRT23, ATP2C1, CDK8, ZNF613, CFAP73, HYCC2, PDIA3, POLL, GULP1, SPATA31A1, PPP1R16B, RIIAD1, UGT2B15, ATP5PF, PROC, CHKA, GABPB1, STXBP5L, RP1, CFAP53, KLK12, HLA-DMB, BBS12, HDAC7, OBSL1, RGMA, TXNDC17, LRP12, PLEKHH2, CHIA, EML4, TRIM60, DUSP18, NDUFB3, ATXN3L, ZNF804A, ZNF197, UBE2V1, GRAMD1A, EFHC2, SYCE1L, TTL, KNCN, ZDHHC1, PALM2AKAP2, GABRR1, MORN5, MLEC, SPATA31C2, FSTL5, LSM7, ZNF304, CEP57L1, LIN54, CFAP45, PRDM2, AGR2, CTDP1, LY6K, ZMYM3, STRAP, CD164, ATP6V0A2, CHST10, CAGE1, UBE2C, FRMPD2, PARP10, XRN1, AADAT, MVB12A, SLIRP, SCGB1D1, AK7, SPAG8, SPRY1, CLXN, PSMA7, LZIC, SCN2A, PHF8, MXD1, PZP, CDV3, IKZF4, DRC12, LENG9, SPAG11B, CETN2, LURAP1L, ATP4B, DNAJC13, EBF4, EFCAB12, M1AP, CNTN6, TPPP3, GTF3C6, SSR3, UBLCP1, C2orf81, GLRA1, RIDA, AP4E1, LPAR2, OLAH, CUBN, IFNL2, PPP1R37, SHKBP1, DLGAP4, THRA, VASP, LIMK2, ZNF396, TAF4, GABRR2, DNAI3, CA7, NME9, BRCA2, CCDC69, CFAP57, MED24, MATN4, VWA5B1, LCE5A, TTLL6, ASRGL1, ZNF174, SPPL2B, METTL5, OSER1, FITM2, RNF6, SSBP4, TMEM232, CRYBA1, MCAT, CYB5D2, AIFM2, WDR38, GJB7, CPSF2, SPATA18, TP53RK, TOGARAM2, KNDC1, STUM, ZUP1, ACTA1, CP, TTPAL, ID4, POTED, HS6ST2, SKA3, ZNF789, DNAJC2, CFAP61, C6orf118, MED16, AKAP19, LYST, SLC46A3, ZNF516, SOX13, ACTR1B, LRRC43, CCNB2, GEMIN7, TLL1, RFX1, SUB1, ETV4, NME5, C10orf67, AUNIP, TMEM33, ZWILCH, FICD, LDLRAD1, IFIT2, SAMD14, MYOC, SLC6A17, TRPM7, AK8, TOPBP1, CAPSL, ATP11B, NBN, TBC1D15, LRRC73, DRC9, SPPL2A, SLC39A5, NR4A2, HCN4, NHLRC4, ABCA13, TOR1B, CFAP157, ENTPD2, SLC4A8, PDE1A, NPC1, SERTM1, DAW1, C2orf69, ANKUB1, KLHL26, FHAD1, MEIS1, PRR29, BNIP2, GINS1, RAB35, PHF5A, ARL5B, TTC21A, RNF114, TBCK, KCNMB3, POPDC3, PPIP5K1, CCDC190, DLGAP3, NDUFAF6, SPMIP6, KMT5A, RBM24, OR3A1, ARMC3, C1orf87, KRTAP1-3, UPK2, MATK, LYPD1, CD207, RFPL3, ZNF845, KRTAP8-1, KIR3DL1, SYTL1, RAD51, MFN2, ARPP19, CFAP276, CFAP47, KPNA4, MATN3, HAGHL, CEP152, XPC, EFCAB6, PSMC4, TSPAN19, GBX1, DNAJB9, KCNK5, AMD1, PRR5L, TRMT6, RIOK3, LTN1, NXNL1, TMEM92, TMEM230, GKN2, MBD1, PLEKHM1, PADI2, SERPINE3, DNAJC22, MED10, CFAP107, TIPIN, NAPA, TBC1D8, ICA1L, KLHL42, GLS2, FOXN2, LIPT1, ACOT8, CASQ2, PCDH11X, PLXNB2, NAA50, ARHGEF2, TRIP4, AGR3, BCL2L12, NDUFA3, STX7, LRRN2, NOP58, INSL5, SHMT1, RBM33, AFG2B, C2CD4C, SRGAP3, AAGAB, SH3BGRL2, ARFGEF2, ZNF256, CLK2, RIBC2, GRAPL, SYCP2, ATAD3A, BET1, SELENOS, C1orf105, FAP, CDK11B, DBR1, TSNAXIP1, PIH1D2, BEND5, DNAI2, MIS18A, BMP1, IL17RD, MUC1, MGAT5B, SPEF1, MORN3, KBTBD8, C19orf44, GABPB2, DRC1, EMC1, NCOA6, RESP18, DIPK1B, TRANK1, VWA3B, PTER, ANKRD53, PDLIM4, ARL4D, DNALI1, ZNF419, FAM181A, C5orf34, RBSN, MAGEA4, FDX1, ZNF608, TSPAN18, CTDSPL2, TEKT2, COPB2, DNA2, SERINC3, SORBS2, RAB11FIP3, CPB2, RIBC1, EID1, ST3GAL6, ANKRD65, LRRC46, EIF5A2, COQ3, CPM, CCDC150, ITGA2B, VAPB, DRC3, CIB2, SLC25A13, PTPN1, CLDN7, RP9, SPATA17, RALGAPB, ARHGAP21, CTNNA2, EHD3, MAP3K13, RSPH9, NKPD1, DZIP1L, NRAS, SOX17, RIMBP2, DNAAF8, ZIC3, COPS2, NES, SMIM13, SOX14, CRACDL, TMEM25, PDE4D, SEMA4C, CFAP410, VWA3A, TMEM231, PCNA, DYDC2, BCORL1, CXXC1, EIF3J, PABPC1L, CCDC30, YIPF7, CFAP95, CTRB1, PYGM, ENTPD3, MAP4K2, PTH2R, AURKA, CAPS, REEP6, IFT38, FAH, DMAP1, TMEM52B, DSN1, DRG2, KRT74, UGT2B7, RPS14, CCNYL1, SCGB2A1, DIAPH3, ODAD4, CUX1, BPIFA1, GJC2, WDR93, ITFG2, LYPD6B, SNAPC5, ANXA10, MYH8, EPPK1, CFAP206, DEFA6, CBLB, SAE1, NXPH4, XAB2, CABCOCO1, CD99L2, DLEC1, TBC1D30, POTEE, ANKMY1, FOXP1, ABRAXAS1, NEU4, DNAH1, AQP5, RSPH10B, UGT2B17, SMARCD3, CFAP70, GDF11, ARNT2, DEFA5, FLCN, CCND3, MLNR, LIAT1, GNAS, LONRF2, TOMM40, SPATA16, MAP1A, ANKRD45, ZNF274, GAMT, AQP10, GTF2A2, DNAAF1, AXDND1, CDK20, MYCL, HECW2, MUC5B, RNF13, CHST1, ST6GALNAC2, ACTR5, SCGB1D2, ZNF385A, MMP1, EPB41L4A, AMIGO2, RSPH1, UGT2B10, FRRS1L, DPH6, MFHAS1, NPHP1, FBXW10B, SFRP2, RASA2, TCP11, RMC1, STATH, LYSMD4, ELMO2, ANKRD49, TRIP13, PHF20L1, PIPOX, RBPMS, TAF9B, SCNN1A, MAP1LC3C, RABL2A, CFAP100, TTF2, MSLN, POLR1G, TSC2, ACBD4, NKX6-2, LRRC41, PSMC2, MRAP2, DRC7, ELMOD1, FBXO30, SLC14A2, C22orf15, ABHD3, TSGA10, STAU1, CCDC13, ZBBX, GPR153, DUSP4, ZC3H10, DTWD1, FBXL7, NUP37, MTOR, MS4A5, CFAP65, SUSD2, DCLRE1C, PHF20, H1-0, FSHR, POMP, C20orf202, SCYL2, CBY3, PARD6G, NPAS3, XRCC2, RAB5IF, GALK2, DDX27, PROSER2, ZMYM5, UNC5A, DAGLA, MED19, ANKFN1, KCNE1, DHX35, GDAP1, RAPGEF3, CIMIP6, PALMD, ZDHHC20, STOML3, PODXL, DNTTIP1, MAPDA, MIDN, PFDN4, CENPI, BAIAP3, CFAP52, SEMA3B, SOX4, GPATCH1, PARP11, GABRA1, DEFB104B, SH3RF2, BACH1, TEKT3, CBR4, PRDM15, HDAC5, SPANXD, TMEM160, AKAP14, SSX1, DUOX1, CPNE1, NEUROG3, TFPI2, KCMF1, TEX12, FAM81B, MTFR2, KIF9, ARPC1A, SPATA4, DNAI7, MGAT3, NUSAP1, CFAP161, ABCG4, TMEM208, CDCA5, MAK, SMO, DPM1, CSTL1, PSG6
Column: JCMM-28-e18021-s011.xlsx-Sheet1-Unnamed_30

Genes (2178): C5orf46, TRIM56, RSPH1, AVPI1, SLC4A1AP, ZAP70, CFAP251, INPP5K, CXCL16, ENTREP1, CNNM1, GUCA1C, C4orf17, UNC5B, NUP62CL, NPHP1, RGS14, DLEC1, NAE1, CRYL1, PYROXD2, MSC, MAP6, PRKACG, ARHGAP30, TMEM190, HMGN5, ITK, LEF1, TJP3, RSAD2, RGS7, ADGB, MACF1, GPR18, FBXO28, GEM, TUBB6, MDP1, LST1, SLC25A4, PACC1, SLC24A1, IRF4, GALNT2, TNNT2, ITGA9, SH3BGR, KMT2C, PGM5, TNXB, AUH, AGBL2, SLC9A5, NR0B1, MKS1, MUC15, TBL1Y, REEP5, KYAT3, RBBP7, SAMD9L, ZC2HC1C, TLCD3A, TSHZ1, SIGLEC7, SAXO4, NVL, MDGA2, SERPINE2, FBXO40, IL20RA, ARG1, DET1, SCNM1, TNFAIP6, SPARC, TP53BP2, ELP6, PPP2R2A, HBEGF, PPARA, TCAIM, SLC5A5, ENTREP3, FBXO46, BACE2, WASF2, MB21D2, CLIC4, LRRC23, RCOR3, NLRP3, RPS6KC1, HTRA4, CNTNAP2, KCNJ13, ST8SIA4, NME3, ENKUR, DYNLT2B, HMGCR, BAIAP3, COPZ2, NPC2, SIGLEC11, RCN3, CCDC17, TMEM119, AIMP2, MAGEA4, LRRC25, LCN2, RSPH10B, IGSF21, SLC12A6, LAYN, FHL2, AQP9, RIT1, GALNT7, NR3C2, NKX6-1, ALOX5AP, HEXIM2, EIF3L, IL16, C1orf162, GMIP, SACK1C, ANKRD44, EMILIN2, CD160, IL9R, RGS18, TJP2, PRKCQ, TRPV5, IGLL1, ZNF780A, POLR3F, CNTNAP3, SPIN1, ACOT13, VCAM1, IL1RN, OR52I2, NME6, TXN, OSM, DCBLD2, ADAM8, RABGEF1, TRPM6, TAT, ACTRT3, GOLGA1, ADRM1, JMJD4, GMPR, EREG, FGF7, AMELX, GNB4, ETFDH, FOXD1, RPH3AL, RAB29, CNKSR3, WASL, PAQR4, MORN3, SCP2, OR8U3, CLDN6, RPP25, MYO10, DYRK2, ATP8B1, MAP4K4, GJB2, WDR26, PFN4, SCNN1B, VAT1L, TCF7, CD180, CCDC81, ARNT2, M1AP, RHOU, FYCO1, NEK10, SCRN1, SPOCK2, RFX2, DIP2A, PLAGL2, STAT2, PFKP, GEMIN8, PABIR3, COL5A1, KCNT1, SHROOM2, MAPKAPK2, CYP21A2, TMEM245, GZF1, MEIS3, GLRA2, LMF1, MFGE8, HOMER2, ADH6, ASTN2, ACY3, GAS2L2, HAS1, SLC44A4, ING2, ADAMDEC1, FLAD1, VWA3A, NDP, TFAP2B, EI24, SPSB1, ENC1, PPP5C, GPR45, CALML6, IFIT2, MFRP, GAS2L3, CD2AP, MKRN1, GOLM1, PSMC4, RPL9, ATG4B, ZFP42, PLSCR2, ACVR2A, NRAS, S1PR4, APOO, CUL2, GM2A, ZNF787, CYTH3, SLIT3, FAP, SIX6, CAT, AAR2, TMC5, OR5B3, CNOT6L, MFAP4, CBLN2, SPOCK1, SPATA6, FXYD3, FGD2, SSX5, GLB1L2, PTPN5, CFHR5, CLEC12B, OR1N2, GET4, GAMT, GP9, LGI3, ADAP2, DNAAF19, DNAAF4, TSNAXIP1, ST13, TRIM39, HTT, TFF3, IGFLR1, ODAD4, OR10A4, TBX15, OTC, PRPF39, DNASE1L2, LLGL1, GLIS1, CNN3, STOML3, CLSTN3, MS4A4A, ZNF12, NEIL1, PAQR8, FCRLB, SRD5A3, NETO1, OR9K2, SERPINH1, GPR55, SKIL, ATP6V1G1, FKBP8, BCHE, WIPF1, DOCK11, TBC1D9B, DPP10, SNRPB2, GABRP, C19orf18, S100A16, AKR1C8, CD14, RAB8A, RWDD2A, MARF1, EPB41L2, ABI3BP, KCTD10, CDK20, WWOX, ADAMTSL1, MMP9, PRDM9, FHIT, TMEM63A, MAEA, PRKCB, ITGB1BP1, HIRA, CD72, FGF14, MANSC1, CCM2, METAP1, HSPA6, C11orf21, GSTZ1, LY75, ADAMTS13, TGFB1, NFKB2, BBS2, OPRL1, DAP, PPP2R1B, OR4E2, U2AF1L4, DNAJB13, RAB22A, HSPBAP1, ZNF655, GGT7, ETAA1, PLPP2, NUP107, EPSTI1, CLXN, OMA1, TWIST1, ANKS1A, ZNF35, LIAS, TAF10, PDZD8, STARD10, DYNC2I2, RFK, BATF3, SPINK13, KIF9, FAM120B, CAMKV, KDM6A, CCDC80, COLEC11, CETN2, PEX7, PGBD1, TUBB2A, FBXO2, HSDL2, CACHD1, OR52J3, RIBC1, SAMD3, PDRG1, DRC9, NPY, DNAH9, SLC7A9, MBTPS1, ARMC2, ALX1, PRAF2, STK32B, DYNC1H1, DIABLO, EGFL6, MFSD6, PIGV, GALNT12, NEK4, SF3B4, ITPKC, GPR183, CFL1, PRKAA2, FIRRM, CCNYL1, CLBA1, CBLL1, GATM, HSFY2, CDH1, DCLK3, KBTBD8, TMEM18, SLC11A1, SARS2, ATP2C2, EDEM2, PNLIPRP1, AK5, SPP1, HPSE, EIF4EBP2, ABI3, RGL4, RIN2, SNRPB, NCF1, PCSK6, MASTL, CCDC177, TST, APOC1, CAPSL, TFG, CPNE1, HCST, FMC1, CD247, LDHD, RAB25, WFDC1, RPAIN, CD274, SPG11, SYNE2, NHEJ1, DNAAF1, STAR, C16orf78, MCOLN1, MFAP5, PPIB, TLR5, HSD17B14, ME3, CPVL, RNF41, ZNF283, UBXN8, FUT3, CBY1, RET, NXPE4, GPR132, NAPA, BBS10, CTNNAL1, PRR16, CCL8, OCIAD1, SDCBP2, CAMK1, TRAF7, NPAS2, CFAP53, IFT25, CERS5, POGLUT2, MC4R, PRG4, SYTL1, PPP1R1B, RSPO3, USO1, TMEM185A, ANKRD13A, FUT6, MORN5, ENAM, ESF1, SLC22A1, FAAH, EXPH5, TXNDC17, ARHGEF3, ADAD1, TFDP2, GAS6, LNX1, APOC2, RECQL5, BDKRB1, ATF5, OR1Q1, ZFHX4, GTPBP1, POLDIP3, RPP25L, MAP7, OR14J1, CLHC1, HDGF, FKBP11, GPLD1, ING1, CHODL, IL36RN, FOXL2, RTL9, TMPRSS4, DNAH1, PLIN2, PDPN, CALML5, NMRK1, ZNF700, PTS, FAM24B, MEST, VNN2, RNF183, DYDC2, BTK, ASPN, CPT1C, PLEKHA5, TIMD4, NFU1, COL8A2, TASL, SNAI2, DIS3L, PTPN4, CSF1R, FAN1, ICAM1, VGLL2, OR4C15, PRPF8, INHA, ERCC1, UXT, FTL, RAB3IL1, SLFN13, TIMP3, KLF6, SDHAF4, TMEM42, TCF21, SLTM, CYTH4, ADAMTS17, ARFRP1, SLC12A3, RMND1, VCX3A, DHX35, MYB, SLIT2, FAM120A, ADAM23, SUCLG2, ACP6, GNAT1, KLHDC9, ERGIC3, CAVIN3, C1QB, PERP, IFT74, DNAJC4, LSM6, STOX2, METRNL, ZMYND10, CYP7A1, PON3, GGH, IKZF1, CLDN1, DUSP2, CPAP, HSPB2, TAC3, ABCA1, ESR1, TCAF1, EXOC6, RND2, NUAK2, SHC1, LCK, CYSTM1, AXL, JADE2, TCN1, HUWE1, DPH3, MERTK, CRLF2, ELL3, RAB5IF, PKHD1L1, REN, NDUFA6, LOXL3, INF2, C1orf74, PSPN, PRICKLE3, UBR3, MXRA5, CMSS1, GLRB, FCAMR, BCL2L13, CADPS, COL11A1, C11orf71, IL1B, DNAH12, COX18, GLB1L, DEFA3, C1GALT1, NENF, NHLH2, TRIM10, LYRM1, HERC2, DNAAF10, BDNF, IL10RA, OR8U1, TEAD4, FKBP1A, LRRN4, B4GALT3, CAPN13, APBB1IP, ADISSP, PTRH2, VWA5A, CHSY3, PTBP2, TOM1L1, MPP4, SLC38A10, CCDC28A, HBA1, RPGR, DUOX1, PTGES, EPN1, TSPAN8, RPS4X, FAM174A, AIM2, FBXO15, GSTA3, ANXA1, GNA14, GJA5, URI1, HSPA13, ZNF750, ESPL1, SAMHD1, DNAI7, ACAA1, TDRKH, DDX49, NT5DC1, CITED4, PKNOX2, ITGA5, SLC19A2, ZNF445, RELB, CLCN5, RAB33A, RAB31, CD53, FAM124A, AGR3, DHX32, SDS, LDAF1, TM9SF4, XCL1, CD33, PAXIP1, PROCR, MGARP, AP5S1, HMGA2, CAVIN1, ALDH1L2, HAND2, DNAH11, RGS19, HDHD2, PIGP, RTF2, LAT, SERPINA5, ATP10A, ZNF554, CREM, ACCS, OR8G5, OR2G3, CFAP300, ACTL7A, SULF1, GJC1, N4BP3, RAB37, PAFAH2, C6, ACKR3, HECTD1, TMEM25, IGFL2, SLC40A1, PDIA2, NCF4, FBXO3, CIB1, FDCSP, GINM1, RAP2A, RRP9, PLCXD3, RAB35, TTC38, ALOXE3, PIH1D2, ADAM12, NSDHL, CSF2RA, TMA16, MANEAL, AK9, IFITM2, SOX7, HJURP, FCGR2B, TMEM158, ANKRD30BL, SCG5, MTFMT, POGLUT1, PDCD7, TTC12, DYNC2I1, TLCD1, P2RY8, FBXO31, LRG1, CATSPERD, TCERG1L, MME, LAS1L, ZC3HC1, EHF, LMLN, S100P, DOC2B, IFI30, BMP1, TMEM45A, RAC1, IGF2BP2, BCL2L12, CCL5, CABP2, CCL2, CAPS2, ZNF136, A1BG, CRAT, GPC1, ATF3, FBXL18, SV2B, PIGR, HAS2, LAMA2, PAFAH1B1, CORO1C, ZBTB11, POLE4, HELZ, TPM4, NCR3, RNF17, CD28, CLOCK, OR13C5, C15orf40, PAOX, AKR1E2, YIPF6, NOX1, GIT2, DAB2IP, EMB, OBI1, VMO1, TYROBP, PTPRA, DZIP3, RIC3, RAD23B, LPL, CRTAC1, TNNI3K, ZNF583, MMP19, TACR1, LYST, IGLON5, NSRP1, THEMIS2, MYO1F, IFIT5, FUT1, SCN1A, UMPS, EIF4E2, NTNG2, TOR1AIP2, SAMSN1, ZNF473, DCAF10, CORO1A, TPX2, WFDC6, LRTOMT, PPP6R2, P4HA1, SPRR2F, SERTAD1, TIPE2, SMIM19, APMAP, ITPA, FAM8A1, SIGLEC5, SEC16A, EGLN3, C3AR1, POLR3C, ZNF275, SLC2A5, KIF5A, GAS1, OR4Q3, GZMK, GCSAML, DNASE1, NXPE3, SAYSD1, CELSR3, RARRES2, CCDC121, TSEN15, HCLS1, GAGE4, FITM1, MYT1, DDX39A, ZMAT1, ABLIM1, PKN1, ARID5A, FERMT3, FASTKD1, ARHGAP32, TSPAN3, TBX3, TNFSF4, XPNPEP3, COL24A1, ZNF146, FPR2, PIK3CD, LAIR1, CILP2, NSL1, C1QC, CSRP3, CATSPER3, IQUB, OR5P2, HS1BP3, RPRM, DLK1, ITPKB, XBP1, CIB3, ASRGL1, PLTP, TRAF3IP3, SLC61A1, SPTBN2, XYLT2, CCDC88A, ZDHHC19, NFKBID, TAX1BP3, CD300LF, MGST2, RNF39, SLC26A5, SSC4D, NEUROD1, NR3C1, ARHGEF26, ACSL5, NEFH, CCDC87, SCG2, LILRB2, AIG1, PAPLN, TMCC3, SLC68A1, PLEKHO1, AOAH, KLRG1, ZMYND12, RGS6, KIF26B, CH25H, SHROOM1, SHOX2, SLC20A1, REX1BD, THUMPD1, EPYC, DRC1, SAT2, GRID1, STXBP6, TMEM217, CFAP36, VLDLR, MFSD1, TLR7, LCP1, PBDC1, ATP11B, MATN2, HSD17B8, SLC25A14, SPATA7, PUDP, TMEM230, TTC21B, DAG1, CPT2, NPL, FBXO9, GPX8, GTSF1, MAGEA10, SLC2A3, ZBBX, CSPP1, RASSF6, KIF19, ARFIP1, CALHM6, RCSD1, SLC12A8, NUDT7, MAGEA11, CDKN2B, ULBP2, CIMIP1, GCFC2, CABCOCO1, GLI1, NANOG, MYL6, ZNF592, LCP2, GDA, RBP2, STMN1, RNASE2, EFCAB6, DEPDC5, EYA3, RASAL1, GET1, PRCC, KLRD1, CFAP44, THBS3, FAM178B, TRAIP, THOP1, RAPGEFL1, IER2, PTGIR, RACGAP1, PRSS16, SCMH1, CDH4, CYP2C8, TESC, SPAG1, C7, KLKB1, WNT11, PTPN7, RWDD4, C19orf12, BPIFA2, EFCC1, CHST11, FAM13B, DNAAF8, TMEM256, STK4, MSR1, MEGF11, MFAP3L, ETFA, SPATA4, ADGRG1, DOK3, TSGA10, FBXW11, HUS1, C22orf23, RBCK1, STRAP, KLHL27, EPB41L3, MKRN3, KCNK5, SRR, ZNF273, ANK1, OR2D2, RGS16, PTPRH, CEACAM19, PFDN2, LILRA1, SPHK1, LRRC71, GRPEL1, ITGA6, DNAI3, ATP4B, CIP2A, IL7R, MST1R, SACK1D, GREB1, FDXR, SLC4A4, GLDC, UCKL1, EXOSC1, IL20RB, NAMPT, YWHAB, MTARC2, ADAT1, GPN1, PLEK, ASNSD1, SPATS1, C1QTNF5, NKX3-2, ARHGAP15, PNKP, NPR3, BBS1, SIRPA, HS3ST1, MTUS1, ELK3, ABCD1, SERTAD3, MYRIP, ANGPTL7, NRBF2, GCNT3, SCGB2A2, CPT1B, C8G, SLC22A25, CABP7, VPS13C, THBS2, GFI1B, GDF6, GPR15LG, BACH1, UBA52, AKAP1, TBX1, KCNMA1, IFT46, PTGER3, PTPN3, CCL4, ADSS1, LMO1, ELL, KBTBD11, SMAD3, GLUL, PRH2, SLC7A7, IDH3B, ST6GALNAC1, SLA, LRRC3B, CAMK2N1, INSR, CAPN9, CFAP70, TEKT1, DHRS4, AHI1, IFT27, FBXO4, FAM110B, SIGLEC1, CENPB, KCNK6, TOB2, SAMD4A, SPMIP6, ICA1L, ATP5IF1, SLC7A11, VCX2, ECPAS, PIN4, OR10G7, KANK1, CRNKL1, FXYD5, FASTKD5, OARD1, EVI2B, TFF1, CD36, RBM47, DNAAF11, ARHGAP9, LRRIQ3, IP6K3, GPR155, CARNMT1, CD37, LARP4B, LPA, LRRFIP2, MAGEE2, POLR2A, PTPN12, TRAPPC2L, CUEDC1, PTX3, C1QA, ZNF682, SFI1, PEX11G, BRD9, CD27, CACNA2D2, OCIAD2, C11orf52, SIT1, PARP1, KIFAP3, ATF6, CCDC68, ENPP6, RAB42, CSTF1, PPP2R2C, PLXDC2, UVRAG, SHANK2, SH3BGRL3, PGAM1, RAB40C, SIX1, TGFBI, ESR2, NCF2, SHKBP1, LOX, DDAH1, ACOX3, CYB5D2, HORMAD2, PLAUR, TMEM134, CFAP68, PPP1R10, B3GAT1, ENTR1, GABPB1, PHF2, MAFB, ROR1, KPTN, MPV17L2, MNDA, C2CD2, CCL28, WNT1, CDH18, ARL8A, CST7, RFFL, PPP4R3B, ZNF76, MYH8, RSPH14, SLC2A11, CALM3, TSFM, ITGA4, NANS, UBE2C, MAGI3, CARMIL1, LGALS2, PSAP, ALLC, CD300C, TOMM40L, TMEFF1, SCAMP3, CDKL1, CFAP299, UMODL1, HIPK1, RAP1B, TULP4, ARPC1B, CUZD1, HLF, TMEM107, DSC3, CEP104, STN1, TTC21A, IQCK, MILR1, GPM6A, PRAG1, SERAC1, HINT2, TEAD2, ACAP1, NUDT2, PHKB, NDUFC1, ATP1A4, PPIL6, GAK, PLEKHS1, SH3BGRL2, RND3, NEUROD4, ADORA3, S100A14, TDO2, TOB1, GCDH, GOPC, NCKAP1L, BMI1, SNRPD3, MAP3K8, PRAM1, AK7, CORO1B, RIC1, REPS2, HBA2, EVI2A, RBMS1, SH3RF2, COL3A1, TMEM248, ZNF497, CA8, KIF27, ZNF449, OSBP, TIPIN, GAP43, ATMIN, COASY, EGR2, TEKT4, ZNF133, SCFD2, RBM8A, TMEM45B, USP9X, CLDN22, CD83, FANCD2OS, AP2S1, INTS14, DDX42, RPS4Y2, PAPPA, TGM2, SLC35B4, ROPN1L, ENPEP, TGFB1I1, DCUN1D2, POSTN, WFS1, TSSC4, SCAPER, CARD18, KLHDC8A, MTHFSD, KRT86, KLHL41, HDX, NOSTRIN, NAP1L4, DKK2, PF4, SMC1A, MPP1, TIAL1, BSPRY, CLYBL, WDR45B, IKBIP, NEK1, MUTYH, PCTP, ARHGDIB, PTPRT, DMGDH, DPF1, CD68, LRBA, GNAQ, POP4, SIGLEC10, TMC1, FSTL3, SERPINB2, DDAH2, DBN1, LILRA4, ARHGEF1, RIBC2, MPI, INHBA, ZGPAT, TAGAP, VCX3B, FCGR3A, ABHD14B, MRGPRX4, TRIM2, AURKA, TEX264, RHBDD3, KRTAP1-5, PSG9, PPIL3, EFHB, DCPH1, STMN2, IKZF3, ZFP69B, ACSM1, CORO2A, CUL5, TRIM58, ALDH1A3, STK16, FUNDC1, FASLG, ARX, ANAPC4, DUSP26, TMEM128, HPS4, PHF14, MCEE, TAF1C, TRMT6, GHSR, CSNK2A1, SCGB1D2, ZCRB1, SMPD1, CFAP43, PTP4A3, ABCC3, CYBB, CES2, GALNT4, VSTM2L, PLEKHA6, CMTM3, C1QTNF3, SORBS2, FAM135A, DOC2A, RHOH, CD52, PLA2G1B, TMEM39A, PHF10, PTPRE, TBXT, PLA2G12A, AADAC, SLCO6A1, TBL1X, CCL3, SCNN1G, TRPT1, KCNJ5, DCP1B, REEP6, SLC22A5, ROBO2, PTPRN2, KRT76, RNF5, TOMM40, SLC51A, SLC38A9, TCEANC2, COL21A1, P4HTM, TRAPPC4, ENTPD3, ABHD17C, ITPRID2, ZCWPW1, NAA35, TGFB3, FBH1, NME9, CCDC102B, NLRP6, ADNP, ZC3H7B, PARP16, LAD1, MAN2B1, SERPINA6, IMP3, COQ4, ALDH1A2, PTPRR, TRIM65, AMACR, MRM1, CCDC191, MED26, DTNA, PRSS35, IFT22, TNFRSF17, GNE, DEPTOR, MID2, JHY, CAPN11, RPS27L, IGBP1, ARRB2, HOXD8, GPHA2, PLA2G10, BBOF1, S100A13, STX10, ODC1, MOXD1, MCL1, CYB5R1, AJAP1, MAST2, CNGA2, GFPT2, FA2H, XG, RHOG, SURF1, MAPRE1, CDK17, CCNE1, NME5, TTC29, KRT23, EEIG1, B3GALT4, PPP1R36, AHNAK, PSMG2, HMGCL, PKIA, TP53, POLR3A, CTNND1, FCHSD1, PSTPIP1, FAM13C, ZNF229, NQO1, INPP1, MRAP2, TMEM141, NEK7, SCGB1D1, STX18, HGD, NFIL3, PLVAP, MLLT11, ANGPTL5, ADGRE1, SYT9, C6orf118, PACRG, TCL1A, JOSD2, DESI2, DNAH7, MLYCD, SMIM3, CDK5RAP1, POLD1, RGCC, GUCY2F, EIF2B1, CPA4, CTSK, CNNM3, SUPV3L1, ASB1, CFDP1, CLTRN, UBXN10, SNX5, SERPINF1, BFSP1, AMIGO1, HIVEP2, TUT1, HELB, SCGB2A1, SLC27A2, OSCAR, LAPTM5, DEGS1, PREX1, ZNF544, MYO5C, NOA1, IBTK, NCR1, ADPRH, MAGEC2, TRPC4AP, FOXA2, TM4SF19, CX3CL1, MRPS6, SNX19, SCML4, ANKRD18A, ECHDC2, WIPI2, PEX19, TMEM35A, KLHDC3, SOX11, AIDA, CXCL14, SENP8, SOCS3, AP1M1, SIGLEC9, CARD10, CAPZB, LAMC3, CD3G, FERMT2, TMEM187, TPD52L2, GAL3ST4, CFAP45, NLRP2, FRMD6, HK3, LILRA3, KCTD1, COL5A2, CTHRC1, RBM41, CEP162, ACAD11, PEPD, PIERCE1, COG1, SPAG8, RARRES1, BCO1, TNFRSF21, PNPLA4, PRSS54, TYMP, CAPS, BKGD, PPFIA2, KIF1A, COMP, WDR90, CEBPB, NEDD9, TMEM192, FBLN2, SPATA20, MAP4K2, KCNC1, PIGG, KLHDC7B, OTUB2, CXCL12, FGR, GJB1, DNAJA4, FCGR2A, PHLDB2, TUBGCP5, CHFR, DUSP8, GRB2, ITGA2B, GPN3, PPEF1, SRD5A2, GREM1, PIWIL1, HDHD3, TBC1D23, PTPN1, MRPL52, MPHOSPH6, NUBPL, NUCB1, OSCP1, RASL11B, LRP11, LMCD1, ADA, COA3, MRPL18, KIF3C, MRGBP, TNFRSF13B, DNM3, HM13, SPG7, EPHB2, NCALD, CD248, OR1S1, PAPPA2, FARSA, CYP26B1, HSCB, APOE, COL17A1, CCL11, LIPA, SPOCD1, TMEM160, ANKRD27, DHRS2, PIK3R3, CCR5, MYL1, ANKLE2, ZFP64, LOXL2, MED23, GPRC5C, SRARP, STX3, RGS1, NNMT, LILRB1, MAD1L1, PMM1, LY86, PSMG1, TMED6, CYP3A43, ZNF281, ZNF398, TRMT44, SEC14L2, COL5A3, OLR1, AMBRA1, MAPK10, MFAP2, SH3RF1, ASZ1, ANKRD11, C1orf87, NDRG3, ALDH3B1, DRC7, KLHL28, FAM174B, P2RX5, MAK, AGPAT3, CEBPE, FFAR4, ELAPOR2, LSP1, MX2, MARVELD2, SLC31A2, OLFML2B, RASL10A, CLCN3, CD163, TLCD4, DYNLT1, ARMC3, ANKRD35, TBC1D21, APEX2, GABRA2, MS4A7, CD8A, OASL, COPRS, HADH, EMP2, EMP3, CEBPA, RLBP1, AKAP9, CDC25B, C11orf16, HIF3A, SNAI1, TYRP1, BRD1, CPED1, HORMAD1, ARAP1, SLAMF8, SLC1A1, RALY, SORL1, SCGN, GMFG, ISL1, VIT, DCBLD1, PLPPR4, PDE4B, GINS1, CDHR1, CFAP47, RAB11A, AKAP14, ARHGEF16, HAUS4, NELL1, MYO1G, SMIM14, CYTIP, CD84, CYRIA, PNPT1, PDE6D, MAOB, COG7, USP30, TLR2, CSF1, LAT2, CTNND2, MMP13, XCL2, RASAL3, ASAH2, EFHC2, AIF1, TRIR, GCKR, PEX11A, DNAI2, NUDT13, NABP1, SPRING1, EIF3D, DSTYK, GAB3, PGR, MPST, ALPK2, SUPT5H, MMP14, SRGN, SLC25A17, IFITM3, HAVCR2, MATN3, CRH, ST3GAL5, PIK3CG, HSD17B2, LBR, CYP3A5, IGL, BABAM1, C6orf141, CHTF8, NPTX2, GLG1, IBSP, SNAP25, DISP2, CFAP410, KIAA0753, CHDH, ARFGAP3, PLS1, C19orf25, EPB41L4B, MGA, IHH, SPDEF, HPCA, MNS1, ELP1, ZNRF3, BCOR, VCF2, SNTN, DYNLRB2, CHST6, GRAMD2B, GADD45G, C1orf115, FN1, EFHC1, CAMK2G, KIR2DL4, SH2D1A, ITGB2, MDM4, DRC2, TOX3, LUM, TMEM144, TNFRSF8, NPPB, TUBA1C, AKAP17A, MORC1, APRT, LIMD2, ELAPOR1, SP140L, FCGR1A, SYNJ2, NXT1, CALU, ABCE1, PCBP3, SPATA18, MACROH2A2, ABCG2, MMP11, TNFRSF14, FAM81A, PPT1, GPR65, ZNF362, NUDT19, CFAP263, PGA3, CRISPLD2, HEXD, POLR2L, PIR, KCNJ10, CDKN1C, ZNF514, TSHZ2, HCK, C5AR1, CCNQ, PIK3AP1, TGM1, ZNF496, PLEKHN1, NTM, RNF216, GNB5, SHROOM3, CD86, CD48, MED15, ALDH5A1, MYCBPAP, NF2, CELA2B, BAG1, PVRIG, ARL4C, EYA4, RAP2B, PRSS53, IL17RB, TFB1M, PPIF, TLR8, SLC37A4, DDB2, CBR4, SIPA1, CYB561, ZFP2, CCNY, UBTD1, ST3GAL2, DDA1, PSD, FCER1G, SPRY3, CFAP61, FYB1, OR4A15, ANGEL2, FERMT1, NLRX1, SMAD5, DAPK2, TRIM24, TSPAN5, KLHL40, LILRB3, IFT38, CRABP2, SPACA9, REV1, TMEM129, CFAP206, HYCC1, FPR3, KLHL34, TTC39C, PTPRC, FCN1, ABCA5, CCDC124, KLHL10, RMP64, SLC37A1, TKT, WDR59, IL13RA2, GTPBP4, TAPT1, DCAKD, CEP78, SUGCT, HINFP, TBC1D8, MEDAG, NLRC4, TGFA, RHBG, ADAMTS8, TREM1, SYT11, CYP3A7, POC1B, ACE2, BCAS1, FOXJ1, LARGE1, ATP8B3, GEMIN7, CSGALNACT2, TRIP11, CFAP184, CFAP52, GLIPR1, PLOD2, VPS13A, FBXL8, MS4A8, HBB, UQCR11, AGR2, TRA, MRPL40, CRYZ, TMEM170A, ARHGAP4, FAIM, SRGAP2, BRCC3, ALG9, PRDM8, NAPB, GALNT16, CD8B, PIEZO2, SLC16A1, PLG, FAM81B, AK8, C14orf93, RETSAT, RFXANK, PPBP, ZNF688, VSIG4, VWCE, OSTM1, RAB40B, PLAU, AQR, GNGT2, PREPL, ZNHIT3, SHMT1, CHST1, CST8, CFAP161, PSMF1, UAP1, MAST4, TPRKB, RNF135, FOXG1, CCDC148, GJB5, GJA10, PCBD2, AMHR2, LRRC46, RPL4, FRRS1L, FRMPD2, SH3BP5L, CHI3L1, KRT34, VCAN, KIF13B, ARHGEF28, STAP1, WNT5A, DNAI4, FLNC, PTH2R, TEKT2, MTO1, COLGALT1, NBR1, SAMD4B, YIF1B, IL6, ADAM17, ZNF683, ITGAL, MON1B, ABL2, OR51F2, SPA17, ATRX, SESN1, CCDC117, TAF12, GPR34, HENMT1, ZNF345, STON1-GTF2A1L, PAGE1, TLE6, MCM8, RIC8A, FANK1, CDK4, GSTA1, MSH4, TRIM43, TMEM254, MRC2, NOB1, MAN2A2, BNC1, LRRC43, CCDC170, COL10A1, CDK2, ZNF507, CLEC10A, SECISBP2, TNFSF13B, IDNK, DRAP1, MARCO, PNPO, MYO6, CLDN10, CTDSPL, EEF2KMT, LAMP5, APOBR, MGME1, ANKRD54, MIMS2, ZNF432, RTP3, FXN, HMOX1, ENPP4, ITPRIP, ZBP1, GPR171, FPR1
Column: JCMM-28-e18021-s011.xlsx-Sheet1-Unnamed_35

Paper: PMC10805490 (part 4 of 6)
